Paper: PMC12757541
Gene lists read by software from the paper's tables and supplementary files (Rummagene). Names were converted to human gene symbols, whatever the organism studied; row order is not kept.

Column: mmc4.xlsx-20250731_ligand_receptor_intera-source
Genes (204): ADGRE5 ADM ALOX12 ANGPT1 ANGPT2 ANXA1 APLN APOE AREG BDNF BMP2 BMP4 BMP5 BMP6 BMP7 BMP8A CBR1 CCL11 CCL2 CCL3 CCL4 CCL7 CCL8 CD177 CD200 CD200R1 CD274 CD320 CD34 CLU CNTN1 COL12A1 COL13A1 COL15A1 COL16A1 COL20A1 COL24A1 COL27A1 COL6A3 CRLF2 CSF1 CX3CL1 CXCL1 CXCL10 CXCL11 CXCL12 CXCL14 CXCL2 CXCL3 CXCL5 CXCL9 DAGLA DAGLB DDC DHCR24 DHCR7 DHH DLK1 DLL1 DLL4 DPEP1 DPEP2 DPP4 EDN1 EDN3 EFNA1 EFNA2 EFNA4 EFNA5 EFNB1 EFNB2 EREG FGF1 FGF10 FGF2 FGF7 FGF9 FGFR3 FLRT2 FLRT3 GAS6 GDF10 GDF11 GGT1 GLS HBEGF HDC HGF HHIP HSD17B12 ICAM1 ICAM2 IGF1 IGFBP3 IL18 IL1A IL1B IL1RAP IL1RN IL34 IL6 IL7 INHBB JAG1 JAG2 JAM2 JAM3 KDR L1CAM LAMA2 LAMA3 LAMC1 LGALS3 LGALS9 LIPA LRRC4B LTB LTC4S MDK NECTIN2 NECTIN3 NLGN1 NLGN2 NRG1 NRG2 NT5E NTF3 NTN1 NTN4 OSM PDGFA PDGFB PDGFC PDGFD PECAM1 PENK PGF PI16 PLAUR PODXL2 PPBP PROK2 PRXL2B PTGES PTGES2 PTGES3 PTGIS PTN RARRES2 RSPO2 RSPO3 RSPO4 SDC1 SDC2 SEMA3A SEMA3C SEMA3E SEMA3F SEMA6D SEMA7A SHH SLC1A1 SLC1A3 SLC29A1 SLC29A3 SLC29A4 SLIT2 SPP1 SRD5A1 SRD5A3 SULT1A1 TBXAS1 TGFA TGFB1 TGFB2 TGFB3 TGFBR3 THBS1 THBS2 TNC TNF TNFRSF1A TNFRSF1B TNFSF10 TNFSF13B TNFSF14 TNFSF9 TSLP UBASH3B VCAM1 VEGFA VEGFB VEGFC VEGFD VWF WIF1 WNT2 WNT3A WNT4 WNT5A WNT5B WNT7A WNT7B WNT9A

Column: mmc4.xlsx-20250731_ligand_receptor_intera-target
Genes (211): ACKR2 ACKR3 ACVR1 ACVR1B ACVR2A ACVR2B ADGRA2 ADGRG6 ADGRL1 ADGRL2 ADGRL3 ADORA2A ADORA2B APLNR AR AXL BCR BMPR1A BMPR1B BOC CCR1 CCR2 CCR5 CCRL2 CD200 CD200R1 CD22 CD226 CD36 CD38 CD46 CD55 CD80 CDON CHL1 CMKLR1 CNR1 CNR2 CSF1R CX3CR1 CXCL12 CXCR2 CXCR4 CYSLTR1 CYSLTR2 DCC DPP4 EDNRA EDNRB EGFR EPHA1 EPHA2 EPHA3 EPHA4 EPHA5 EPHA7 EPHB1 EPHB2 EPHB3 EPHB4 EPHB6 ERBB2 ERBB3 ESR1 FGF9 FGFR1 FGFR2 FGFR3 FGFR4 FLT1 FLT4 FPR1 FPR2 FZD1 FZD2 FZD3 FZD4 FZD5 FZD6 FZD7 FZD8 GAS1 GPC3 GPER1 GPR55 GRIA1 GRIA3 GRIK1 GRIK2 GRIK5 HAVCR2 HHIP HRH2 HTR2A HTR2B HTR2C HTR7 IGF1R IL18R1 IL18RAP IL1R1 IL1R2 IL6 IL6ST IL7R ITGA1 ITGA10 ITGA2 ITGA2B ITGA3 ITGA4 ITGA5 ITGA6 ITGA8 ITGA9 ITGAL ITGAM ITGB2 ITGB3 ITGB6 ITGB7 JAML KDR L1CAM LGR4 LGR5 LGR6 LIFR LPAR1 LPAR3 LRP5 LTBR MERTK MET NECTIN1 NECTIN2 NOTCH1 NOTCH2 NOTCH3 NOTCH4 NR1H2 NR1H3 NRCAM NRP1 NRP2 NRXN3 NTRK1 NTRK2 NTRK3 OPRM1 OSMR PDGFRA PDGFRB PECAM1 PLAU PLXNA1 PLXNA2 PLXNA4 PLXNC1 PLXND1 PPARA PPARG PROKR2 PTCH2 PTGER1 PTGER2 PTGER3 PTGER4 PTGFR PTGIR PTPRD PTPRF PTPRS PTPRZ1 PVR RAMP3 ROBO1 ROBO2 ROR1 ROR2 RORA RORC SELL SELP SHH TBXA2R TEK TGFB1 TGFBR1 TGFBR2 TGFBR3 TMEM219 TNF TNFRSF10B TNFRSF11B TNFRSF13B TNFRSF13C TNFRSF14 TNFRSF1A TNFRSF1B TNFRSF21 TNFRSF9 TREM2 TYRO3 UNC5A UNC5B UNC5C UNC5D VEGFA WNT3A WNT5A
